Source: Rummagene, which extracts columns of genes from supplementary tables. Genes are given as human symbols even where the study used another organism, and not in the table's order.

Genes (350): ZSWIM9, ZCCHC3, STMN2, MMP15, CHAF1B, MOCOS, VAPA, NHS, MAP3K9, LSM12, MFSD11, CPT1C, PMEPA1, DENR, COX10, SLC35D4, CDYL2, UBE2G1, RAD51D, OXGR1, SULT1A4, GPRASP1, MYG1, PDXDC1, GGNBP2, MTMR4, CNKSR2, CASKIN1, ACOT4, ZNF618, GNG7, ATG13, COG1, PHKB, NMT1, RAD51AP1, GID8, CRTC1, BICDL1, SVOP, MSL3, POLD3, FBXL14, PPFIA3, RAPGEF1, ACOT9, BCR, SOX1, NEUROD2, ZC3H12B, ZNF280B, RTN2, UBE2O, AKAP10, DEGS2, SLC39A9, BAIAP3, ARIH1, PLD6, OSTF1, HECTD4, BTBD2, FLT3, TVP23A, NSMCE3, SHISA9, SEPTIN5, CHRNA3, COL2A1, SLC35F4, SBK1, CPLX3, CLCN4, TCF20, APLP2, DAPK1, NRIP1, MYH10, DCAF4, FJX1, CARMIL2, IGSF22, PAK5, CEND1, SERGEF, ARG2, ME3, SMPD3, NUDT11, PPP1CA, CMTM4, GCH1, KCTD2, ATP6V0C, NUP88, CCND2, ENOX1, ATP2A3, RAB2B, RASGRF1, APBA1, PLPP7, RNPS1, APPBP2, XYLT2, ALDOC, CCDC62, SOHLH2, PPP2R5B, DOC2B, GOT1, FKBP1A, CSMD3, CNFN, BCAS3, NUTM2E, DNAJB6, EID3, RNF113A, MBTPS2, CHAC1, LRFN1, PDHX, PPHLN1, COL27A1, KCNAB3, ASMTL, PPP3CB, CYP2A7, IL17RA, ZNF45, INSM2, ZNF689, RTN3, PKP2, HPS4, TNFSF9, KLC2, ASAH2B, LYPD5, MAMDC2, PISD, OSBP2, PHLDA2, SLC12A6, G6PD, TSPOAP1, H4C16, TMEM65, BRD3OS, FHIP1B, GPR83, ATL1, ZFP37, FLRT2, PRPS2, DPY19L2, PDE4A, SNAP29, USP35, PNMA6A, GDI1, LTK, SLC7A4, AASDHPPT, ZNF675, SMIM10L2B, VAT1L, CALM1, PARP11, TCP11L1, COCH, TGFBR3L, ZNF134, BTBD1, RRP1B, HAS1, RASD2, ZNF365, ACTR1A, MAZ, SPRED3, EID2B, AP3D1, GOT2, KLK10, RPP25, WARS1, HOMER2, FBXO31, WDR88, TMEM179, DGKE, NECAB2, ABHD12B, SLC45A4, FASTKD5, SELENOV, HACD1, FAIM2, NUAK1, GRK5, CYP27B1, ZNF682, TVP23B, SPTBN4, FOXRED2, MAGEE2, MPHOSPH8, ZBTB45, DLK1, SUCLA2, NUP50, RASSF7, LYSMD2, ADAMTS13, CCKBR, ZNF526, ZNF830, FIBCD1, TFAM, ZNF584, MAST3, CA10, CACNA1G, CRK, METTL15, SLC24A3, GNB1L, INTS6, ANKRD54, PKNOX1, GRB2, ALDH1B1, SPATS2, PIP4K2C, SORCS3, LAMP5, NOMO1, TAFA2, RHOV, RBBP7, PIP4P1, NIPSNAP1, CLEC4G, CAPN1, ATP9A, TP53AIP1, DEAF1, LMTK3, PLEKHD1, UROS, KCNT1, SUGP2, POLR1G, SFRP5, CBX7, BIN3, TPBGL, FAM156A, HPS6, PVALB, ZFP91, SH3KBP1, BEX1, LRRC37A3, TMEM186, ACTR6, FBXL15, THOC5, TMUB2, ATP6V0D1, RASGEF1A, PAK3, HCN2, ARC, UBASH3B, TDRD9, KIFC2, BBIP1, RBFA, JMJD6, SCYL1, NPM3, ZW10, PSPC1, GLYR1, CSNK2A2, RASGRP2, CDIP1, PRUNE2, SCAF1, NRSN2, ARHGEF9, DOK4, TRUB2, GNB3, PDPK1, ADSL, RNFT2, SPAG4, RAE1, PLCXD1, DEDD2, ZNF653, ATP2A2, CYTH2, TRIM3, PAFAH1B3, CTXN1, USB1, TIMM22, SMARCA1, GABRA5, SIAH3, ARFIP2, CARMIL3, CX3CL1, ULK3, TIMP2, CACNG3, SLC9A7, PVALEF, SMIM17, PPP1R3E, KPNA2, CIBAR1, B4GALNT1, GNE, KICS2, FAM241B, TLE5, CORO6, ACTN1, HTR7, CPNE7, DACH1, CDR2, CCDC120, GPR12, ZNF213, DNAJB5, PGAP4, CHODL, SPTB, KRAS, KIF23, ZFYVE1, TXNRD1, COL13A1
Column: elife-70779-fig8-data2.xlsx-Raw_enrichment_results-Unnamed_260
Caption: of the adjusted p-value of each term. See also Figure 8—source data 1 and **Figure 8—source data 2**  Enrichment results of the genes in the consensus module (colored ‘turquoise’)

Genes (360): CA7, MCOLN1, NDRG4, MAMDC2, SLC7A4, C11orf68, HCCS, AIFM2, PACSIN2, RPH3A, PMM2, WARS1, TRIM9, CDH8, KIF12, B9D2, FLCN, SIRPA, RWDD2B, TMED3, ANKEF1, MED21, ABCB9, DKK1, ECSIT, TK1, CACNA1G, ABR, CEP170B, TIMM10B, PDP1, CSTPP1, KLF5, EIF4ENIF1, AMER1, CACNG5, FAM171A2, CDK20, AP3D1, UTP23, SLC43A2, KLHL13, TIGD3, CPEB3, PPRC1, PNMA1, CARMIL3, HOMER3, RBFOX3, PFKM, ZNF554, COX11, ZNF45, SFTPD, PSPC1, CNTN5, LRRC4C, VCP, CCNA1, UBL4A, AP2A1, TCEAL1, PPM1E, ARHGDIA, MAP4K2, GNPTAB, PLEKHD1, HS3ST3B1, RNF20, VPS18, RAI2, MN1, TMEM143, WDR25, SYNDIG1, RASGRF1, CYGB, TMEM62, JHY, GNAZ, CABP7, RBFOX2, SESN3, SKA3, POLRMT, RBM12, KATNB1, U2AF1, NF2, USP12, LMTK3, ARHGAP32, CAMK2G, SYNGR1, SSBP4, ALOX12B, G6PC3, GNA11, SSTR3, PNMA6F, KCTD4, KCNA4, POLR1E, DACT1, DYRK1B, GALNT16, CDH3, SLC38A8, DRG1, DEAF1, PGS1, IGLON5, TAB3, SMIM10L2A, LIAT1, CSTF3, CNIH2, NAALAD2, LDHC, CHP1, ABCA3, SULT1A2, ZNF66, CLEC16A, EGR3, PRR19, ACTN1, MGRN1, GEMIN7, GSPT2, APBB1, PSCA, NCAM2, RACGAP1, NUAK1, RAB37, ZCCHC3, RPAIN, STAM, UBE3B, FBXO34, ASPG, PPP2R1A, ATP6V1G1, POLR2C, EIF3L, RAB35, FNDC3A, RTL1, IGFBPL1, CARS1, MAP7D2, RAI1, CELF4, CCND2, CALCOCO1, TOMM40, PITPNM2, TRIB3, KCNA5, FAM219B, DKC1, QPCTL, SIRAL2, SUPT16H, SCAF1, KLF9, GOLGA7B, CHUK, VSIG10L, RALGAPA1, CDCA5, ZFTA, TIMM50, ASMT, GALC, MMP15, ATP7B, MSL3, LRP3, RAB15, MAGEE1, SLC2A6, ADNP2, LRRC37B, KCNIP2, B9D1, ANAPC7, NUDT15, GJD2, XPOT, CPT1C, MLST8, SORCS1, TBC1D25, CIC, DCAF11, ADAMTS8, BBS4, NRSN2, SMPX, PDK3, KIF21A, C11orf71, ULK3, FJX1, KCNH3, METTL1, TMEM191C, DRICH1, ANO4, RTL10, GABRG3, PGAP3, NPIPB12, WDR45, CHRNA7, GUCY1A2, RFK, GSK3A, HEY1, TRIM3, SLC7A1, DCUN1D2, RAB22A, PTPRN2, TTC7B, SLC27A4, CTXN1, N4BP1, AP1G2, CENPN, DHRS11, PTPN5, SCAMP5, DTX1, TBC1D10C, RCVRN, SFXN2, MARCHF9, LRRC49, FRMPD4, GPRASP2, LIN7B, ELAVL1, FOXH1, ZNF556, SNAP25, KLHL35, SLC25A17, RBBP7, NPIPA5, ARFIP2, SAMD10, TM6SF1, CSNK2A2, SPNS2, KICS2, PHYHIPL, C10orf95, EVPL, ALG12, RMC1, XRRA1, NAPG, KDM8, RIC8B, MRTFB, CA10, ADAM12, RAP2A, CDKN2D, TOX4, PLPP7, SPHK2, POMT1, FANCA, BTBD1, CAMSAP1, METTL22, LEO1, ARMC7, ZNF219, DDRGK1, EID2B, CCDC62, WDR5, CYP24A1, F7, BSPRY, ZNF416, RIOX1, TMEM121B, ZNF551, AR, RTF1, C1GALT1C1, EGR2, PDPK1, ZNF324B, PRR36, GCAT, TSPYL2, CCDC177, PRICKLE1, HS3ST2, FAM222B, WBP11, ANKRD27, REPS2, GLRA2, TOM1, ARMC6, FMNL1, LTBP4, HNRNPL, ZNF239, PHLDB3, CFAP119, TESC, EPS8L2, ZG16B, TMEM272, TSNARE1, AP2A2, DPY19L2, ZNF263, DCAF4, GNB1L, CTCF, SHOC2, TXNDC16, CCDC86, CDYL2, TLK2, EPX, SLC41A2, CACNA1C, SIM2, RNF43, OCRL, RRN3, VPS39, USP5, GGNBP2, UNKL, NARS2, STRN3, TYW2, INPP5F, SSTR2, USP22, PDXK, OPA3, VPS13A, LIG3, SETX, SEZ6L2, JPH3, PARD6A
Column: elife-70779-fig8-data2.xlsx-Raw_enrichment_results-Unnamed_261
Caption: of the adjusted p-value of each term. See also Figure 8—source data 1 and **Figure 8—source data 2**  Enrichment results of the genes in the consensus module (colored ‘turquoise’)

Genes (360): HLCS, WDR25, GATC, B4GALNT1, DOK5, MAGED4B, FGF9, DEPDC5, ENTREP2, FBXO3, MBTPS1, ALKBH8, TOM1L1, CCDC177, KLHDC4, ACOT4, TRIB3, DYRK1B, CHORDC1, CFAP20, STIM1, VAPB, TRAPPC2, GPI, SETBP1, CNNM1, WASHC2C, GATD3, ZNF575, PRDM4, FLYWCH1, CMIP, VSIG10L, TANC2, SLC29A2, PDE1B, COL5A1, NOPCHAP1, MAFG, UNC13B, FBXL19, MAGED2, ELOVL3, TMC2, IPO5, OPCML, PGBD4, GAS6, TMEM266, TRPC6, PSMD12, BEAN1, ANXA11, AIRE, RBBP7, BAIAP2L2, HAPSTR1, TDRD12, HSP90B1, TCEA2, ZNF649, GNS, MTRFR, CABP7, KANSL2, SCYL1, DOK4, KLF9, TK1, PTPRE, ALG11, DHRS11, NOS2, TOM1L2, SHANK3, GSG1L, ZP1, TIGAR, ASIC1, ZNF154, SULT2B1, SLC2A11, SLC9A6, ZNF410, PSMC4, PPFIA3, NDRG4, GNPNAT1, RAD51D, HSP90AA1, ZNF77, PTPRO, LY6K, GLYR1, RBM23, NRSN2, CYP27B1, LINGO3, DACT1, PARD6A, PIM2, MGAT3, MAP6, RTF1, RASL11A, NUDT15, PITPNM1, CDKL5, ACP2, MRLN, DAAM1, TSPOAP1, SBNO1, HSPA8, SPIN1, SPINDOC, PEX26, DLGAP4, FBXO27, PARPBP, ZNF215, SLC68A1, PUS7L, ADAMTSL2, SLC25A42, KATNAL1, ADAMTS5, ANKRD54, TPD52, ATP7B, MMD, TSGA10IP, NUMBL, IFFO1, TAB3, DNAAF9, ADRA2A, IPO4, CCNDBP1, BCR, GNAL, OR2C1, ZC4H2, PRMT5, KCTD13, THAP10, FOXRED2, RRAD, LRRC20, GMPR2, GALNT16, MED6, POMT1, AP3M1, TIMP2, MADCAM1, TIMM10B, ADAMTS8, RNF215, ABCB9, POLR3B, ZWINT, XIAP, ABCC1, NCAPG2, ZIK1, BRMS1L, PITPNM3, ZNF618, CNTN5, BCL2L10, TBC1D22A, ARVCF, FKBP4, CDIN1, ATP1A3, RPP25, TMEM59L, MAP3K14, RMI2, FGF22, ZNF878, UBE2L3, EIF1AX, FBXO21, TM6SF1, ZNF223, VPS51, SPTY2D1, GRIN3A, DHRS2, GPN3, PRPF40B, VSTM2B, DPH1, TLE4, ARNT2, ATP2B3, ZBTB45, GNAS, TGFBR3L, TMEM179, GPHN, BEX1, ALOX15, PRPS2, MAGIX, ARFIP2, APMAP, PPEF1, ELAVL1, GATD1, TOLLIP, TTC39C, ATF5, CRTAC1, DDX54, MAPK8IP3, TACC2, MPPED2, PIP5K1C, WDR44, CNTNAP3, CSNK2A1, LRRC4C, EIF2S3, CHAC1, ZNF286A, HPX, USB1, AP1B1, LTK, AP2A1, CARM1, KPNA3, UTP14A, ZDHHC13, PPP1R16A, TMEM145, RAPGEF1, RTL10, RAB39B, MAZ, ARSL, EVPL, EIF4ENIF1, HCN4, FRMPD4, DMWD, BEGAIN, TCF25, COL27A1, TSC1, TTLL1, PNMA1, CBX8, GOT2, HAS3, AP4S1, AS3MT, EARS2, JPT1, SCO1, C2CD4C, TMEM97, SUPT16H, ADPRHL1, TMEM186, CCNF, EXOC6, FNDC3A, CBLN1, GFOD2, SUGP2, FADS6, ISM1, ASPDH, SLC25A15, RASD2, ENO2, RHBDL3, ATRX, GCNT1, GLE1, ZNF57, NEU3, HROB, TRIM37, ATP2A2, MYBBP1A, ZNF468, ABCD2, ADORA2A, ADGRB1, MRM1, CCT8, XPNPEP1, ST13, FLOT2, ARMH3, PTHLH, CA10, TMEM268, AHNAK2, PGP, ELFN2, GEMIN7, UCHL3, XPOT, RAB37, DKC1, GPR137C, NRBF2, GEMIN4, CAMSAP3, IMPA1, ZFAND5, SYNGR4, MEIOC, RPS6KA5, CADM1, SLC16A7, REPS2, NDUFAF6, CDCA5, PJA1, RAI1, ZNF106, EPS8L2, SYTL5, GDPD5, ADAMTS10, HES7, TENM4, ALPK3, PARN, CWF19L1, RHOBTB2, HSD17B12, DBP, SLC39A9, VAMP1, ZCCHC18, CALM1, PPP1R37, CENPN, RAD21, MINAR1, RILP, FBXO10, SKA3, PEAK1, ACE, CACNB2, RNF139, SULT1A1, TMEM250, GALR2, PAFAH1B3, PSMD3
Column: elife-70779-fig8-data2.xlsx-Raw_enrichment_results-Unnamed_262
Caption: of the adjusted p-value of each term. See also Figure 8—source data 1 and **Figure 8—source data 2**  Enrichment results of the genes in the consensus module (colored ‘turquoise’)

Genes (355): DET1, SEC14L4, CDHR1, MYPOP, USB1, ANKRD42, LRRC36, NT5DC3, RRM1, ARMC7, DNAJA4, FAIM2, TAFA2, RBM23, GRIN2A, RFPL2, P3H3, ZNF845, SYP, HLF, TIMM10B, RBP5, MC1R, CANT1, YPEL2, SNN, OLFM1, CNNM1, KCNA1, CTU2, ALG12, CMTM1, CA11, IMPA1, SACS, CYTH2, CCNE1, EID2B, DCLRE1A, ZNHIT2, NELL1, RBBP7, FXYD2, RITA1, TRAPPC6B, RNF43, ZNF174, PRR19, MBTPS1, TMEM266, STS, PARP6, UNC119B, CD82, SLC7A8, PLEKHA1, SLC25A14, RANGAP1, LRRC57, GPR68, SETX, CCDC91, VPS26B, MCAT, RPA1, VSTM5, TTC19, LPCAT4, IFFO1, CKAP2, URB1, OSBP2, BEGAIN, ZFAND5, SBNO1, GLT8D2, GNS, GLTPD2, SH3KBP1, KBTBD6, PRRT2, PRPF19, TBC1D8B, SLC43A2, ALG11, TRAPPC2, DLK1, INSM2, NOMO1, SLC8A3, PRR14L, ACTR1A, MMP15, ALOX15, CEP126, METTL22, FGF13, TMUB2, TUBA8, PLEKHA5, DAAM1, SQLE, DLEU7, GNG7, DNAJC24, CLMP, IGSF22, REPS2, GFOD2, C12orf75, NOB1, PPP1R1A, GATD1, GNAS, DYRK1A, DGAT2, HEMK2, NALF2, GGA3, SRXN1, ESYT2, NCAN, NKPD1, KSR2, ZNF235, PTDSS1, TRPC6, RBFOX2, AGAP2, TRIB3, SLN, CAPRIN1, MARK2, JKAMP, ARK2C, ZNF559-ZNF177, ATOH7, NHS, AGAP4, KCNH6, PSMD11, KIAA0753, KREMEN2, CYGB, HSPH1, SLC17A7, ANAPC7, SMNDC1, KLHL26, ZNF521, MATK, EGLN2, AP1S2, LETMD1, STK24, RAPGEF1, TMEM117, CYB561, MSL1, CNKSR2, UBFD1, EIF1AD, HEATR3, RAP1GAP2, FAM163B, SNX32, GRIK5, TRIM3, PRUNE2, NECAB2, TLE6, MEIS2, CRHR1, AARD, MAPK1, CHMP7, ADAD2, AMN, ZSCAN29, SHC2, ACY3, TANGO2, LOC102724594, TOMM5, RABGGTA, ZNF530, RNF157, DCUN1D2, MADD, RIC8B, WSCD2, SPTAN1, FAAP24, ITPKA, SMC2, LANCL3, CARNMT1, PDHA1, ZSCAN1, BMP4, WNT11, SLC33A2, PARP2, SEC16A, PDCD2L, ADAM11, CEP170B, ARPP19, PPP5C, TOM1L1, GBF1, EIF3L, MAP3K9, TOM1L2, VPS51, ZSCAN2, ARMC6, TSPAN7, PPP1R3E, ARVCF, EBF3, NSMCE3, NF2, FAM156A, CNNM2, PJA1, SLC25A17, ZNF77, GOT2, EIF3C, FGF9, MAP6, GOT1, API5, SGSH, HPS6, CD276, TMEM184B, PGRMC1, GNPNAT1, TUB, TIMP2, ZNF503, MEGF8, PDXP, THEM6, RNPS1, SLC2A6, NOTUM, NDRG3, CEND1, JPT1, FLT3, BEAN1, ZNF410, ASTN2, FRMD3, NOP56, ENTPD6, CSNK2A1, CHP1, RAB3D, NLE1, PALM, MEIOB, CCDC6, CFAP410, GID4, BFSP1, ZNF615, MRM1, PLCXD1, MAP3K10, ZNF546, SPOCK2, FAM110A, ADPRM, DCAF12L2, LSM14B, NOMO3, SKIDA1, HAS1, ARNT2, NPAS4, DDX55, ZNF280B, UBQLN2, PNCK, CYP26A1, NLK, ARSG, PLEKHD1, METTL1, THAP11, SLC10A5, PCSK2, PEAK1, PMM2, BRSK2, ACTN1, SNPH, TGM1, RND1, OPCML, MPP1, TTC7B, LRRK2, GRK3, DHPS, NOG, GCAT, FAM216A, KIF12, ACACA, SLC39A9, RAE1, UBE2D1, LIN52, ATRN, NPIPB12, TCEAL1, SGSM1, ZCCHC3, FNDC3A, SHC3, ARC, RUSC2, PITPNM2, TLNRD1, VPS39, IRF2BPL, ATP6V1G1, ADSL, NRIP2, TBC1D30, LMO7, CDH8, TGFBR3L, STX1B, DOC2A, DHRS13, VAMP2, AFG3L2, ADAMTS10, XRCC1, ZNF473, APOOL, WNT8B, TULP2, TEDC2, ZNF610, JAG2, CDADC1, POLRMT, OTUD5
Column: elife-70779-fig8-data2.xlsx-Raw_enrichment_results-Unnamed_263
Caption: of the adjusted p-value of each term. See also Figure 8—source data 1 and **Figure 8—source data 2**  Enrichment results of the genes in the consensus module (colored ‘turquoise’)

Genes (354): SHFL, CFAP20, FXYD6, ACE, INSYN1, TMEM74B, RTL1, BIRC2, BRMS1L, TSPYL5, JPT1, PIANP, CAPRIN2, PPTC7, HCCS, USP27X, PNMA8A, CLSTN3, CNFN, LDOC1, ELAVL3, AHNAK2, WASHC5, ZFR2, ZNG1F, RGS6, KCND1, GCH1, MESP2, VPS13A, GLTPD2, MTUS2, GAS6, ARHGAP44, ZNF215, REPS2, PLBD2, PRMT1, KCNA5, RFC5, TOM1, TANGO2, ANO5, DEPDC5, UNC13C, ATP23, TRIM37, CACNG7, ZC3H7B, PELI3, FAM161B, SPRING1, HS6ST2, B9D2, RHNO1, SYNGR3, GGNBP2, CEP126, ENTPD4, ZER1, C11orf68, ZNF154, MEGF8, PDZD4, DPY19L2, ST8SIA5, UBQLN1, RAI2, ZNF106, ZNF74, SLC35F2, CELF1, SCRT2, COL27A1, ARF3, MMP15, DGAT2, CA7, C9orf40, WNT11, TTC9B, BLOC1S3, MTRF1, LSM14B, WIF1, TCERG1L, ATRNL1, LZTS3, SNX16, SLC38A1, NPIPA9, CENPV, RCOR2, ADAMTSL2, SLC25A16, ATP8A2, RTN1, CORO1C, MARCHF9, MYCBP2, CAMKK1, PFAS, TESK1, PPM1F, DENND6B, THYN1, DIPK1B, MDGA2, ZC3H7A, LOC122526780, ZNF329, DYRK1B, ZNF668, CNTN1, BORCS8, TLNRD1, PRDM4, CRABP1, EXT1, PLEKHD1, SNAPC2, DUSP8, SEH1L, DGKE, HCN2, ABCA3, SOCS7, GNB3, DNAL4, SPPL3, ZNHIT2, ADAM20, RWDD2B, MTRFR, INA, GRB2, PDXDC1, RBP4, OCRL, SEC23B, TRPM2, CHP2, DLK1, NUDT14, SH3KBP1, TOX3, ZNF365, GPR173, CDH8, MMD, PSD, ANKRD54, RAB39B, PEAK1, ESRP2, LENG9, CST6, SLC22A17, ZXDB, NRSN2, CMTM1, GRAMD1B, CHRNA7, ASTN2, LYNX1, B3GLCT, LMTK3, ZNF574, GAL, FAM24B, CEND1, LTK, RNASEH2B, DIRAS1, CIPC, SYTL2, PDHX, SACS, ZNF229, KLHL33, LY6K, UNC119, DDX55, PPP1R3E, BFSP1, ZNF592, ASMTL, NIPSNAP3B, HLF, HSD17B12, CSNK2A1, KLHL34, C17orf107, EXOSC6, TXNRD1, FOXRED2, ALKBH5, SOHLH1, ANKRD27, SLC26A11, LARGE1, GALNT16, CSRNP2, RTBDN, ZNF28, TBC1D24, STARD5, LBHD2, TM6SF2, USP10, TLE6, GVQW3, FAM110A, CCDC47, TMEM132A, SEZ6L, SUGT1, FRMPD1, CANT1, DUSP5, HSD11B2, TRIM32, CDADC1, FXYD7, NOVA2, MAPK3, CCDC92, RAB9B, HAPSTR1, TTLL12, NYNRIN, SEC14L6, PPP2R1A, PPRC1, ZNF711, ATP1A3, HRH3, TSPAN18, GPN3, GPRIN2, CHUK, TFAM, PIN1, CCDC177, AP2A2, DLG3, THAP11, ARIH1, RBFOX3, LHB, KRABD4, NRIP1, RABGGTA, TVP23A, FGF22, AS3MT, CDT1, GOT1, HIF1AN, BEAN1, EDN3, RPS6KA5, NMRK1, NANP, CCKBR, STEEP1, BOLA2, CDC25B, DHX40, COMMD3, TDRP, LRRC14, PKMYT1, WDR5, WDR88, VPS26B, KPNA3, TAF4B, SPRED1, MCHR1, JKAMP, RAC3, RAPGEFL1, GNB1L, SYNDIG1L, CDIN1, AP1S2, SLX4, PTPN5, TSC1, ESYT1, RIC3, RTF1, HAUS2, PANX1, ZNF780B, ZMYM3, TLE5, DESI1, SNCG, CCDC88C, NUAK1, SIRPA, KCNMA1, CKS2, AZU1, SYNJ1, NMT1, CDKN3, CAPN1, RACGAP1, COG1, HSP90B1, XK, ST8SIA1, ZNF285, NOP9, HSDL1, SLC38A8, BAIAP2L2, CKAP2, ASPDH, PCCA, SPPL2C, CBX8, CDIPT, DEF8, FUT1, BLCAP, IDH3A, YEATS4, ACSL4, RNF215, TADA2A, GIT1, RTN4RL1, CRTC1, MAZ, USP7, VMA12, MICU1, GARIN5A, MINK1, CDK5R1, SETX, SLC10A5, ATXN7L3, BCR, TUBGCP4, JMJD6, GID4, B3GALT5, RILP, TCP11L1
Column: elife-70779-fig8-data2.xlsx-Raw_enrichment_results-Unnamed_264
Caption: of the adjusted p-value of each term. See also Figure 8—source data 1 and **Figure 8—source data 2**  Enrichment results of the genes in the consensus module (colored ‘turquoise’)

Genes (354): CBFA2T3, DUSP14, ZKSCAN2, HSP90AA1, ARVCF, GDPGP1, AP2A1, MEAK7, SPHK2, MINK1, RDH13, SUGT1, GRIPAP1, VAMP1, CASK, SYAP1, SLC9A5, DDX10, CSNK2A2, C10orf88, TSC1, GPR83, LGI1, ATP1A3, NEURL1, ZNF48, SCRT2, CLEC16A, GNA11, RASGRP1, SEZ6L2, CARMIL2, ZNF671, SVOP, INA, STOML1, ALKBH5, ASIC1, SLC35E4, EIF2S3, CHGA, HOMER3, POU6F1, CHUK, NOP9, KLLN, PCDH19, ZMYM3, CBX8, MEX3B, BBS4, ATP6V0C, MYZAP, CNFN, CBX4, GBA2, ZNF14, USP5, HPS4, THNSL1, WSB2, PIGS, ATP6V1G1, RRN3, SARM1, GRIK1, TMEM184B, TMEM74B, DCAF4, EXOSC3, DGKH, SYT15, NCAN, PTCHD1, POLR3A, STXBP6, CSTF3, PHLDB3, LSM14B, SEMA4G, WIPF2, GLT8D2, AP2A2, FZR1, ZC3H7B, ATF7IP2, POLR3F, AMIGO2, CCDC177, EIF5, L1CAM, DRICH1, THEM6, GVQW3, CNMD, CCNDBP1, RAD23B, TSPAN7, NONO, GH1, SHFL, CAMTA2, SLC2A3, SREBF2, CD6, SYT3, SLC41A2, SLC24A3, ARSL, SPRING1, MAP7D2, R3HDM4, ATP23, THOP1, KISS1R, C2CD5, CCNF, DIRAS2, DNAJA4, COQ6, GSE1, DDRGK1, FASN, ANKRD52, EFL1, NHS, NEFM, JAG2, PRPS2, MAST1, TK1, CA7, TSPAN9, SPTBN4, CMTM1, SLC8A3, LIN7B, DENND5B, SBNO1, SLC7A1, NTHL1, KBTBD4, RMI1, INTS6, CARNMT1, LRP3, TFF3, SCML2, ASPDH, DEDD2, EIF3L, RPGRIP1L, TP53I11, SLC16A7, MEIS2, PANK2, DPP3, TTC39C, CALM3, TRAP1, ENDOV, HPX, USP25, FRY, EDC4, XKR7, PDYN, CTXN1, NPIPB12, ZNF106, ZNF28, KRTAP5-1, TVP23B, TRIB3, SCARB1, TLE4, CWF19L1, NOLC1, SPNS2, COL5A1, FGF22, CLDN6, TBC1D13, LTBP2, TEF, NDFIP2, RUNDC3A, KICS2, PABIR2, BRAP, ZNF575, SIX4, ZBTB7A, BIRC2, PHYHIPL, CST6, VSTM2L, MTHFD1, NOP56, KLHL22, ZNF780A, TMSB4Y, SUMO3, ICAM5, CAPN1, GGA3, YPEL2, KLHDC2, DLEU7, GDE1, TRIM32, GRIK5, RBFOX3, HSDL1, DDX21, PIP4P1, SCG5, DHRS11, PPP2R2D, RASD2, FJX1, TRIB1, ELAC2, SART3, SLC9A7, EPOP, EGR2, KCNH6, PTMS, RPA1, NUDT10, NALCN, MAGEC3, RBBP7, CABLES2, RBM20, PLD6, NKRF, ACBD4, PSMC4, CACNG8, GRIP1, ST3GAL2, ITPKA, HDHD2, PRRT2, FAM216A, BTBD6, CAPN5, NDEL1, LRRC57, MTDH, CMTM4, KCNT1, SGSM2, KCTD1, WASF3, MAPT, ZFAND1, CD82, CAMKK2, RBFOX2, CANT1, TSPYL2, TOMM40, PTRH2, DRG1, CRYM, RTL1, PLA2G15, LMO1, RNFT2, ZNF69, KCNMB4, CCDC188, GCAT, SBF1, POLR1G, DNAJC28, CCDC183, AP1G2, EVPL, NOG, GCH1, GFRA1, SS18L1, RSL1D1, MARK4, PWWP3B, ZNF544, MPZL3, ASIC2, MED31, PAK3, MMD, ZNF468, KPNA3, LCN15, ERICH1, ADAMTS13, OTUB1, ALPK3, BRINP1, DDN, CBX7, THYN1, ME3, TESMIN, TULP2, PLEKHD1, AKAP1, FANCF, KCTD2, STK26, CORO6, CHRNA3, ACAD8, OSTF1, TIGD3, RSPH14, SEC23A, ZDHHC13, YWHAH, RALYL, MED6, TOLLIP, FOXD4, FBXL15, NGB, HAPSTR1, PYDC1, GAL3ST3, SLC22A17, SAMD12, CPAP, RIC8B, BRI3BP, PDGFD, CHAMP1, FAM163B, ASPHD2, ANGPTL6, SCN3B, MCU, AMER1, PROSER3, TP53BP1, FBXO34, LY6E, SAMM50, RIC3, IDH3A, PUS7L, GPR68
Column: elife-70779-fig8-data2.xlsx-Raw_enrichment_results-Unnamed_265
Caption: of the adjusted p-value of each term. See also Figure 8—source data 1 and **Figure 8—source data 2**  Enrichment results of the genes in the consensus module (colored ‘turquoise’)

Genes (356): DACT3, LYNX1, VWCE, ANKRD54, CELF5, RNF34, TEDC2, PTPN20, REPS2, WNT8B, TCF20, FBXO33, ZFYVE1, EFL1, AQP11, NMRK1, CTSD, NELL1, TRMT61A, IQSEC2, SLC12A6, NTRK3, ZNF77, RTN4RL1, FTO, SPMIP5, ZNF468, SHANK3, TM9SF4, TRIM3, PALM, MAL2, EIF5AL1, DOLK, HRK, USP10, DEDD2, FOSB, NEFL, NOVA1, FSIP1, GPR12, TSPAN18, SLC25A45, GSK3A, AMN1, LRRC4B, TXNRD1, ATP8A2, STIP1, PRMT8, MNT, FRMD3, ZBTB25, SESN3, ATF5, CORO1C, YEATS4, CPEB1, ZC4H2, MN1, SLC4A8, SLC16A7, SLC7A6, HPRT1, CALR, KLHL13, GID8, SLC6A4, ZNF521, FAM110A, GEMIN7, FAM171A2, TMEM117, DNAJA4, EIF1AX, P3H3, CASK, SF3B2, TEF, SEPTIN6, MBOAT7, MAP1A, KATNAL1, CWF19L1, HEXIM1, TBC1D16, DMKN, REXO5, TRAPPC2, SLC2A6, TANGO2, TSPOAP1, DCT, PPTC7, LRFN3, FKBP1A, ZNF774, SEC23B, LTBP4, IFFO1, GART, COX10, GPI, PARP2, PIP4K2B, GRIA4, FOXJ2, SNX16, NUDT14, RGS9, CDK16, BBIP1, ANKRD24, MAP3K9, ISLR2, IRF2BPL, HSP90AA1, ABITRAM, ABTB3, SYN1, STXBP6, KIFBP, SNN, FOXRED2, ASTN2, B9D1, TM7SF3, GDI1, SLC37A1, PCDH8, WDHD1, CNMD, ABCC1, FBXL19, CALHM1, DLGAP2, CTIF, DGKE, NDRG4, RNF157, NOPCHAP1, RBBP7, PCBP3, AGTPBP1, SLC8A3, KL, ZGLP1, GINS3, BRINP1, SLC2A11, KCNA4, UNC119, NPTX1, ALDH1A2, PARD6A, ADAM21, PRNP, DNAAF9, FAABTP, SS18L1, CBX8, SGSH, DBH, CA4, FBXW2, LMO1, CRIP2, GAD2, RLIM, DCAF10, DDX28, AP1G2, ARCN1, CCDC177, PDGFD, ICAM5, NRIP3, OSBP2, HAUS2, CCDC47, TPCN2, CA7, SYNGR1, CA11, SUPT16H, RASL10B, ADCY9, EFNA2, LRRC55, CCNP, BAIAP2L2, TMEM272, TIAM1, ZNF682, HS3ST4, KRT23, SRXN1, ELOVL3, NUDT11, EVPL, PTPRA, PDZD7, ZNF546, CCDC183, TJP3, SOCS7, C17orf100, PSTK, TFE3, CAMSAP1, CAMTA2, SLC35G1, XPOT, KLK10, STN1, SPTLC1, INSM1, RBFOX3, CDC50B, MYH10, MAP3K10, ENO2, EIF4ENIF1, GSPT1, CSDC2, HSD11B2, HCN4, DBNDD1, HAPLN4, CLTC, ESRRB, RAI2, ZNF839, PAK1, OR1F1, GRB2, PPP1R12C, SLC35F4, ARMCX1, GLB1L3, RTN2, CDKL5, FGF13, ARNT2, CLPTM1, CBARP, RASGRP1, FBXO31, ZNF575, ZNG1E, CDH2, JPH4, DNAL4, C11orf87, ADAMTS5, PGS1, UBE3B, CCDC88C, SCARF2, DDX55, KCTD13, ZNF778, NONO, DPYSL4, NRBF2, SMARCD1, TUBA1B, CYRIB, TEKT5, ZNF213, ZNF574, GSE1, NRGN, LRRC4C, RNASEH2B, PHLDB3, ZNF845, PARVB, LAPTM4B, C19orf73, MOAP1, FLCN, MAZ, SLC47A1, TIGD3, ATF7IP2, ZNF106, TBC1D8B, TMEM106C, RNFT2, ZNF843, GNAZ, PI4KA, RRAD, TMED8, LY6H, OR13J1, MUC6, CHRNA3, TEX30, ALOX15, FAM222B, EEF2K, KICS2, OLFM1, FBXO3, RTBDN, ZDHHC24, STS, ZSCAN18, SMARCA2, GALR2, TAOK3, PRDM11, RFK, TRIM66, ZFP3, SLC68A1, RPH3A, GRM5, BRI3BP, ELAVL1, ECD, RABL6, STAMBPL1, STK35, EIF2S3, VAC14, ACAD8, DLEU7, XK, SUGP2, PKD1, ZSCAN29, TTI1, AACS, CCDC6, EEF1A2, PDPK1, BRSK2, SEZ6L2, RFPL2, SLX9, MRM1, LHB, CA13, CS, ARL17A, SYNDIG1L, VCPKMT, AKAP11, KCNN4, SLITRK4, ZSCAN22, CSNK1D
Column: elife-70779-fig8-data2.xlsx-Raw_enrichment_results-Unnamed_266
Caption: of the adjusted p-value of each term. See also Figure 8—source data 1 and **Figure 8—source data 2**  Enrichment results of the genes in the consensus module (colored ‘turquoise’)

Genes (355): KCNQ2, TBC1D30, PI4KA, C16orf95, AACS, RAD23A, FOXK2, SFXN3, PIP5K1C, KLHL33, DET1, RNF112, DNAJC9, PRPSAP1, RTN4RL2, LDOC1, PACS1, GSPT2, UBL4A, ARMCX3, SLC9A7, PRMT7, NF1, CANT1, FIGNL2, TRIP11, TRMT6, TTC9, TRIM32, SCRT2, RAP1GAP2, SLC32A1, UNC45A, SHD, STRN4, GAS7, TMEM74B, SOHLH1, FAM222B, PRDM4, SRRM4, CACNG2, XBP1, FAM90A1, PPIP5K1, CDKL1, CACNG4, KCNK4, XRCC1, ACACA, AR, CDKN2D, MGAT3, AKAP1, NPTN, CBX4, KDM2B, SVOP, NOMO3, CILP2, APPBP2, CES3, DAPK1, BAIAP2, ATP7B, USP11, TRAF3, AFF2, EPOP, NSF, DZIP1, PIANP, GOT2, KREMEN1, PGBDF, CCIN, ESRP2, C12orf75, SYNE4, FBXW2, HSPA12A, ERICH5, TUBGCP4, GSG1L, NEURL1, METTL2A, SCML2, REPS2, UBQLN1, SLC26A11, KCTD13, ASXL3, CSRNP2, RABL6, AREL1, PHLDA2, PWWP3A, SLC9A5, IARS1, SHROOM2, CARMIL3, CA4, PHLPP2, SYT13, FDX2, RNF157, LIPC, API5, KIRREL2, PITPNB, SAMD15, HIF1AN, ZNF263, KRT17, UNC79, SYT16, FBXO34, CDH8, TMEM184B, SYT15B, NUP88, COCH, TEDC1, CES4A, SYNGR1, STX1B, CFAP61, TRO, TAFA2, SLK, BMAL2, TRPC6, MINK1, ADARB1, MAP3K14, SLC17A7, LRRC10B, RRAD, FASTKD5, SPATA2L, TOLLIP, TSPAN7, RAB26, ZNF658, GNB3, ATP2A2, CCDC92, ANO5, MAP3K9, ZNF780B, BTBD6, PNMA2, ACOT4, ADAMTS10, IPO7, FTSJ1, TM9SF3, DPH1, ZFR2, CHAF1B, PPP1R37, ARFIP2, SCYL1, GLB1L3, TP53BP1, PDHA1, PISD, SYN3, TMEM250, DYM, SGSH, NHS, AJM1, PTPRR, ENOX1, ZNF575, ZSCAN22, PKNOX2, PWWP2B, PRR14L, LHB, HSPH1, LY6E, TLE5, GNAO1, DHRS13, DDX6, TMPRSS6, JPH3, TMEM245, GLB1L2, WWP1, KCTD14, PITPNM3, CENPP, CCN3, VLDLR, EIF3L, HK1, ZNF839, CDH2, BAG5, CHST15, RAB14, KRABD5, ASMTL, CPEB1, EID3, SPRYD4, AQP11, ADAMTSL2, STK35, TRHDE, CACNG8, MOSPD1, GBF1, IFIT1, PTPA, CTSF, KBTBD11, DOC2B, ZNF235, BCR, BRD3OS, TRIM66, SYT3, PAFAH1B3, ANXA11, ARMH4, POLR3E, NRIP3, PKNOX1, EXOC3L2, NELL2, TMEM132C, PDCD2L, RTL6, PTPRA, CLSTN3, TXNDC11, TOM1L2, FSIP1, PCDH8, CORO7, TMEM272, FBXW8, MISP, ACTR1A, TTC9B, HAS1, PARP11, OSTF1, BICD1, SNAP29, HRH3, LDAF1, TBC1D24, NHSL2, CNKSR2, ALDH1B1, AP3B2, ATP6V0D1, ATRN, PRRT2, SH3KBP1, ANKRD26, MAST1, HUNK, AP1S2, CIC, NUMBL, NAALAD2, MSANTD4, RRP7A, EIF2AK4, ZNF365, ASAP1, SLC8A3, PCDH20, SLC25A45, BORCS8, PDK3, OPA3, MXRA7, ZNF626, CYP1A1, ZG16B, MEIOC, PDHX, CEMIP, PPP1R3F, RCN1, IRF2BPL, CABIN1, CRABP1, PYCR3, CIPC, DESI1, NOP56, EFNA2, NOVA1, LRRC57, XPOT, MAB21L1, TVP23A, AKAP10, DTX1, PPM1E, GCNT1, PDE2A, PRPH, QPCTL, SCN4A, RNF113A, CLEC16A, COL2A1, DUSP8, TSC22D3, SHOC2, KCNC3, DOC2A, ENTPD6, LILRB5, RNASEH2B, LRFN5, LASP1, EFNB2, PLD3, AKAP5, LRRTM3, RIOX1, CCT8, ASGR1, FTCD, PRMT5, LPCAT4, THAP11, MAGEE1, ARHGAP20, SAMD10, KIF3B, PPP6R1, SHISA9, TMED3, TP53I11, HS3ST3B1, CUX2, SCARF2, RALYL, ZCCHC12, CDK8, ZNF845, USP12, ZNF584, CCNDBP1
Column: elife-70779-fig8-data2.xlsx-Raw_enrichment_results-Unnamed_267
Caption: of the adjusted p-value of each term. See also Figure 8—source data 1 and **Figure 8—source data 2**  Enrichment results of the genes in the consensus module (colored ‘turquoise’)

Genes (351): TIAM1, SLC9A5, GSTO2, KIAA0753, ZNF267, CLP1, PPP1R37, GUCY1A2, HECTD4, TLCD3B, KREMEN2, CPLX3, KCTD14, CPNE6, MAGED4B, P2RX5, FAM241B, KCTD17, RFK, C20orf203, CNKSR2, DCLK1, FRRS1L, LENG9, GNS, WDR5, EEF1A2, SIK2, RMI1, BCAS3, SLC38A1, SGSH, PTMS, UBE2O, SERP2, AKAP10, PLK5, DACT1, ACVR1B, ATRX, CABLES2, BEX5, NOL4, SCML2, MPND, CACNG1, GLB1L2, PAFAH1B3, ZNF821, ZNF410, ZNF132, ADAM11, USP22, FKRP, STN1, TMEM145, MYPOP, PBX4, RASL11A, ATP6V0C, SLC41A2, MTMR4, ARHGEF17, NRIP3, NUP50, TCP11L1, HLCS, DDX54, B4GALT6, BLOC1S3, GABARAPL1, NCAN, FJX1, SORD, ZNF317, ZNG1C, KLHL34, CCL3, PSD, BRSK2, KLC2, RTL5, UPF3B, COCH, TIGD7, ADSL, EPN1, ZNF584, CASKIN1, SNN, MBOAT7, KLF5, DOC2A, KAZALD1, RBFOX3, MESP2, TTLL1, PARD6A, HSFX1, SLC35C1, CNMD, CIPC, ZNF233, SNX32, CMTM1, PRPF40B, CEP126, PPM1H, WDR7, PPP1R13B, KLHL42, PDZD7, CES3, KLHL1, PARN, PANK1, FBXW5, MEI1, RCCD1, SVIP, SHANK1, MAP2K4, MAPK8, PLPPR3, GINS1, TESC, TBC1D31, CABIN1, BAIAP2L2, SLC9A6, FZR1, IPO7, PJA1, POP1, OPRL1, DEPDC5, CDIPT, IFNAR1, IGFBPL1, EGLN2, ATXN7L3B, SLC2A14, RAB14, SULT1A2, MBNL2, ZSCAN29, ATL1, NRXN3, FLOT2, GNE, MARK4, KCNT1, PPP1R16B, SPTB, MDGA2, KIF21A, FBXO21, WNT3, MASTL, LY6H, SLC7A8, TLNRD1, MYADM, ENO2, YBX2, DPYSL2, NIPA2, OR2C1, TTC9, SH3KBP1, PWWP3A, BRINP1, PDZD8, ZDHHC22, ESRP2, TUBGCP2, WWP1, ZNF780A, CPT1C, CCND2, TIMM10B, OSBPL8, TRAF3, ADRA2A, FAM163B, EEF2K, CHRNA3, MAP1A, ALKBH6, LIN7B, BEAN1, HSD11B2, CDKL5, AP3B2, CENPP, CALR, WSCD2, SFXN2, RHBDL3, FBXO31, ATCAY, LZTS3, SMPD3, HSD17B12, CCNP, RPTOR, PVALEF, MGAT3, RHOXF1, TOP6BL, DAB2IP, FAABTP, ATOH7, MAGEH1, POLR3B, EGR2, PCNT, ADISSP, G6PD, MYOM2, CLEC16A, LTBP4, JMJD6, SEZ6L, U2AF1, ZNF623, TCF25, SLC35F4, DNAL4, INSM1, ANAPC7, TP53BP1, USP27X, CHORDC1, PGAP3, ACOT4, CASK, DRG2, SCAF1, PRR19, ATP7B, MAP3K9, KCNV2, KREMEN1, GJD2, STRN3, TOM1, PTPRA, ZNF649, CDK20, HCCS, ZNF181, PRUNE2, FKBP1A, PRDM11, MTHFD1, CRHR1, HAUS2, STT3A, SSTR3, B3GLCT, LGMN, CDHR1, CD276, EBP, DCAF11, GLS2, ZNF668, RPAIN, ZNF430, OSGIN2, LIAT1, SYT7, MINAR1, TADA2A, CARS1, WASF3, PORCN, USP31, RSPO4, LBHD2, SREBF2, WNK2, YPEL2, TLK2, ALG11, HAP1, SLC26A11, CDK16, TMEM132D, KLHDC4, AJM1, SIPA1L1, RAB40B, AMFR, SUPT16H, RHOF, MAMLD1, ASMT, CIT, SLC7A6, RSL1D1, MGRN1, SCYL1, CAMTA2, EFR3A, EIF2AK4, OTUB2, PCBP3, BTBD1, IQSEC3, ASB6, MRPS16, CCDC32, P2RX6, THRSP, LRRC37B, RASL10A, PFKM, CENPV, GARIN5A, ACSL4, SLC4A8, TMEM132B, PHLDA2, ATP2A2, UPK2, WIF1, CRIP2, OAT, ACYP1, MATK, AVP, MYO16, HERC1, TANC2, XRCC1, SLIT1, NACC1, CARM1, XK, RGS9, CTR9, SYAP1, PIP4K2B, ANKEF1, SGSM2, RAI2, SNAP29, CATSPERZ, SEC16A
Column: elife-70779-fig8-data2.xlsx-Raw_enrichment_results-Unnamed_268
Caption: of the adjusted p-value of each term. See also Figure 8—source data 1 and **Figure 8—source data 2**  Enrichment results of the genes in the consensus module (colored ‘turquoise’)

Paper: PMC9005191 (part 30 of 167)
